Paper: PMC12866310
Source: Rummagene, which extracts columns of genes from supplementary tables. Genes are given as human symbols even where the study used another organism, and not in the table's order.

Column: 13020_2026_1338_MOESM5_ESM.docx-0-Gene
Genes (5): IL6 CCL2 GAPDH CXCR5 FOXO3

Column: 13020_2026_1338_MOESM11_ESM.xlsx-Sheet1-Unnamed_7
Genes (16): CDK6 HSPA14 SLC25A29 OPRM1 FNBP1L GALNT15 LHFPL4 DST IL1R1 IGF1R ACVR2B FOXO3 RAD54L2 GBX2 ANKH SIT1
